Paper: PMC11607982
Source: Rummagene, which extracts columns of genes from supplementary tables. Genes are given as human symbols even where the study used another organism, and not in the table's order.

Column: 40478_2024_1897_MOESM1_ESM.xlsx-Supplementary_Table_6-Supplementary_Table_6_The_top_20_differentially_expressed_genes_between_lesions_and_perilesion_in_human_FCD_IIb; 40478_2024_1897_MOESM1_ESM.xlsx-Supplementary_Table_6-Unnamed_8; 40478_2024_1897_MOESM1_ESM.xlsx-Supplementary_Table_6-Unnamed_9
Genes (20): C3, CD74, CHI3L1, CLDN11, CLU, CNP, CRYAB, FAM107A, GFAP, GPNMB, IGFBP7, PLP1, S100B, SELENOP, SERPINA3, SPARC, SPP1, TAC1, TF, VIM
